Paper: PMC10581088
Gene lists read by software from the paper's tables and supplementary files (Rummagene). Names were converted to human gene symbols, whatever the organism studied; row order is not kept.

Column: spectrum.03820-22.nxml--Gene_name
Caption: NF54 LS at a log2FC of 2 and adj value of 0.05 (Fig. 6a; **Table S3-3**)  spectrum.03820-22-s0006.xlsxDifferentially expressed genes for all the comparisons done  Click here for additional data file
Genes (8): CCL4 CFAP251 DCX DPYSL2 DPYSL3 DPYSL4 RSPH9 TTL
